Paper: PMC1994687
Gene lists read by software from the paper's tables and supplementary files (Rummagene). Names were converted to human gene symbols, whatever the organism studied; row order is not kept.

Column: 1471-2164-8-279-S3.xls-Sheet1-Gene_Name
Caption: cancer prognosis and response to therapy, biological pathways known to be important in cancer [2**3**]  Additional file 3Gene list and associated primer and probe oligo sequences. Listed are the Official Symbols of all genes analyzed in the study. The forward, reverse and probe oligo sequences are also shown. Probes were dual labelled 5'FAM as a reporter and either 3'BHQ-1 or 3'BHQ-2 as a quencher  Click here for file
Genes (631): ABCB1, ABCC3, ABCC4, ABCC5, ABCC6, ABCG2, ACP1, ADAM10, ADAM17, ADAMTS12, ADGRE3, AGXT, AKAP12, AKT1, AKT2, AKT3, ALCAM, ALDH1A1, ALDOA, AMFR, ANGPT2, ANTXR1, ANXA1, ANXA2, ANXA5, APC, APOC1, AREG, ATOH1, ATP5F1A, ATP5F1E, AURKA, AURKB, BAD, BAG1, BAG2, BAG3, BBC3, BCAS1, BCL2L10, BCL2L11, BCL2L12, BGN, BID, BIK, BIN1, BLMH, BMP2, BMP4, BMP7, BMPR1A, BRAF, BRCA1, BRCA2, BTF3, BTRC, BUB1, BUB1B, BUB3, CA9, CALD1, CAPG, CAPN1, CASP8, CASP9, CAT, CAV1, CBL, CCL2, CCL20, CCL3, CCN1, CCN2, CCN4, CCNA2, CCNB1, CCNB2, CCND1, CCND3, CCNE1, CCNE2, CCR7, CD24, CD28, CD34, CD40, CD68, CD80, CD82, CD8A, CD9, CDC20, CDC25B, CDC25C, CDC42, CDC42BPA, CDC6, CDH1, CDH11, CDH3, CDK2, CDKN2A, CDX1, CEACAM1, CEACAM6, CEBPB, CENPA, CENPE, CENPF, CES2, CHAF1B, CHD2, CHFR, CKS1B, CKS2, CLDN1, CLDN7, CLIC1, CLTC, CLU, COL1A1, COL1A2, COPS3, CP, CREBBP, CRIP2, CRK, CRMP1, CRYAB, CSAG2, CSF1, CTAG1B, CTHRC1, CTLA4, CTNNBIP1, CTSB, CTSD, CTSH, CTSL, CTSV, CTTN, CUL1, CUL4A, CXCL12, CXCR4, CYBA, CYP1B1, CYP2C8, CYP3A4, DAPK1, DCC, DCK, DDB1, DET1, DHFR, DHPS, DIABLO, DIAPH1, DICER1, DKK1, DLC1, DPYD, DRG1, DSP, DTYMK, DUSP1, DUSP2, DUT, DYRK1B, E2F1, EDN1, EFNA1, EFNA3, EFNB1, EFNB2, EGFR, EGLN1, EGLN3, EGR1, EGR3, EI24, EIF2AK2, EIF4E, EIF4E2, ELAVL1, EMP1, ENO1, EP300, EPAS1, EPHA2, EPHB2, EPHB4, EPM2A, ERBB2, ERCC1, ERCC2, EREG, ESPL1, ETV4, F3, FABP4, FAP, FASN, FBXO5, FBXW7, FDXR, FES, FGF18, FGF2, FGFR1, FHIT, FLT1, FLT4, FOS, FOXO3, FPGS, FST, FUS, FUT1, FUT3, FUT6, FXYD5, FYN, FZD1, FZD2, FZD6, GADD45A, GADD45B, GADD45G, GAGE4, GBP1, GBP2, GCLC, GCLM, GCNT1, GDF15, GIT1, GJA1, GJB2, GPX1, GPX2, GRB14, GRB2, GRB7, GRIK1, GRP, GRPR, GSK3B, GSTA3, GSTM1, GSTM3, GSTT1, H2AZ1, HDAC1, HDAC2, HDGF, HES6, HGF, HIF1A, HK1, HLA-DPB1, HLA-DRA, HLA-DRB1, HLA-G, HLTF, HMGB1, HNRNPAB, HNRNPD, HOXB13, HOXB7, HRAS, HSBP1, HSD17B1, HSD17B2, HSP90AA1, HSPA1A, HSPA1B, HSPA4, HSPA4L, HSPA5, HSPA8, HSPB1, HSPE1, HSPG2, ICAM1, ICAM2, ID1, ID2, ID3, ID4, IFIT1, IGF1, IGF1R, IGF2, IGF2BP1, IGFBP2, IGFBP3, IGFBP5, IGFBP6, IGFBP7, IHH, IL10, IL1B, IL6, IL6ST, ING2, ING5, INHA, INHBA, INHBB, IRS1, ISG15, ITGA3, ITGA4, ITGA5, ITGA6, ITGA7, ITGAV, ITGB1, ITGB2, ITGB3, ITGB4, ITGB5, KAT2B, KCNK4, KDR, KIF22, KIF2C, KIFC1, KLF5, KLF6, KLK10, KLK6, KLRK1, KRAS, KRT19, KRT8, LAMA3, LAMB3, LAMC2, LAT, LCN2, LDLRAP1, LGALS3, LGMN, LILRB1, LILRB3, LMNB1, LOX, LOXL2, LRP5, LRP6, LY6D, MAD1L1, MAD2L1, MAP2, MAP2K1, MAP3K1, MAPK1, MAPK14, MAPK3, MAX, MCM2, MCM3, MCM6, MDK, MDM2, MGAT5, MGMT, MLX, MMP1, MMP11, MMP12, MMP2, MMP7, MMP9, MRPL40, MSH2, MSH3, MSH6, MT-CO2, MT-CO3, MT3, MTA1, MUC1, MUC2, MUC5B, MUTYH, MVP, MX1, MXD4, MYBL2, MYCL, MYH11, MYLK, NAT2, NAV2, NCAM1, NDC80, NDE1, NDRG1, NDUFS3, NEDD8, NEK2, NF2, NISCH, NMB, NMBR, NME1, NOS3, NOTCH1, NOTCH2, NPM1, NR4A1, NRG1, NRP1, NRP2, NTN1, NUFIP1, ODC1, ORC1, OSM, OSMR, PADI4, PARP1, PCNA, PDGFA, PDGFB, PDGFC, PDGFD, PECAM1, PFN1, PFN2, PGK1, PIK3CA, PIM1, PKD1, PLA2G2A, PLAUR, PLK1, PLK3, PLOD2, PMEPA1, PMS1, PMS2, PPARG, PPID, PPM1D, PRDM2, PRDX2, PRDX3, PRDX4, PRDX6, PRKCA, PRKCB, PRKCD, PTCH1, PTEN, PTGER3, PTH1R, PTHLH, PTK2, PTK2B, PTK6, PTP4A3, PTPA, PTPN1, PTPN21, PTPRF, PTPRJ, PTPRO, PTTG1, RAB32, RAB6C, RAC1, RAD51C, RAD54L, RAF1, RALBP1, RANBP2, RANBP9, RAP1GDS1, RARA, RARB, RASSF1, RBM5, RBP1, RBX1, RCC1, REG4, RHOF, RNF11, ROCK1, ROCK2, RPS13, RRM1, RRM2, RTN4, RUNX1, RXRA, S100A1, S100A2, S100A4, S100A8, S100A9, S100P, SAT1, SCUBE2, SDC1, SEMA3B, SEMA3F, SEMA4B, SERPINE1, SFRP2, SFRP4, SGCB, SHC1, SHH, SI, SIM2, SIN3A, SKP1, SKP2, SLC25A3, SLC29A1, SLC2A1, SLC31A1, SLC5A8, SLC7A5, SLPI, SMAD2, SMAD4, SNAI1, SNAI2, SNRPF, SOD1, SOD2, SOS1, SOX17, SPARC, SPINT2, SPP1, SPRY1, SPRY2, ST14, ST3GAL1, ST6GALNAC2, STAT1, STAT3, STAT5A, STAT5B, STC1, STK11, STMN1, STS, SUMO1, TAGLN, TBP, TCEAL1, TCF7L1, TCF7L2, TCIM, TEK, TERT, TFF1, TFF3, TGFA, TGFB2, TGFB3, TGFBI, TGFBR1, TGFBR2, THBS1, THY1, TIMP1, TIMP2, TIMP3, TJP1, TK1, TLN1, TMSB10, TMSB4X, TNC, TNF, TNFRSF10B, TNFRSF6B, TNFSF10, TNFSF4, TOP2A, TOP2B, TP53, TP53BP1, TP53BP2, TP53I3, TRIM25, TST, TUBA4A, TUBB, TUFM, TULP3, UBB, UBC, UBE2C, UBE2M, UCP2, UGT1A1, UMPS, UNC5A, UNC5B, UNC5C, UPP1, VCAM1, VCL, VCP, VDAC1, VDAC2, VDR, VEGFA, VEGFB, VEGFC, VEGFD, VIM, WNT2, WSB2, WWOX, XPA, XPC, XRCC1, YBX1, YWHAH, ZG16

Column: 1471-2164-8-279-S3.xls-Sheet1-Official_Symbol
Genes (734): ABCB1, ABCC1, ABCC2, ABCC3, ABCC4, ABCC5, ABCC6, ABCG2, ABL1, ABL2, ACP1, ADAM10, ADAM17, ADAMTS12, ADGRE3, AGXT, AKAP12, AKT1, AKT2, AKT3, ALCAM, ALDH1A1, ALDOA, AMFR, ANGPT2, ANPEP, ANTXR1, ANXA1, ANXA2, ANXA5, APC, APEX1, APOC1, AREG, ATOH1, ATP5F1A, ATP5F1E, AURKA, AURKB, AXIN1, AXIN2, BAD, BAG1, BAG2, BAG3, BAK1, BAX, BBC3, BCAS1, BCL2, BCL2L1, BCL2L10, BCL2L11, BCL2L12, BGN, BID, BIK, BIN1, BIRC2, BIRC3, BIRC5, BLMH, BMP2, BMP4, BMP7, BMPR1A, BRAF, BRCA1, BRCA2, BTF3, BTRC, BUB1, BUB1B, BUB3, CA9, CALD1, CAPG, CAPN1, CASP8, CASP9, CAT, CAV1, CBL, CCL2, CCL20, CCL3, CCN1, CCN2, CCN4, CCNA2, CCNB1, CCNB2, CCND1, CCND3, CCNE1, CCNE2, CCR7, CD24, CD247, CD28, CD34, CD40, CD44, CD68, CD80, CD82, CD8A, CD9, CDC20, CDC25A, CDC25B, CDC25C, CDC42, CDC42BPA, CDC6, CDCA7, CDH1, CDH11, CDH17, CDH3, CDK2, CDKN1A, CDKN1B, CDKN2A, CDX1, CDX2, CEACAM1, CEACAM6, CEBPB, CENPA, CENPE, CENPF, CES2, CHAF1B, CHD2, CHEK1, CHEK2, CHFR, CHGA, CKS1B, CKS2, CLDN1, CLDN4, CLDN7, CLIC1, CLTC, CLU, CNN1, COL1A1, COL1A2, COPS3, CP, CREBBP, CRIP2, CRIPTO, CRK, CRMP1, CRYAB, CSAG2, CSE1L, CSF1, CSK, CTAG1B, CTHRC1, CTLA4, CTNNA1, CTNNB1, CTNNBIP1, CTSB, CTSD, CTSH, CTSL, CTSV, CTTN, CUL1, CUL4A, CXCL1, CXCL12, CXCL8, CXCR4, CYBA, CYP1B1, CYP2C8, CYP3A4, DAPK1, DCC, DCK, DDB1, DET1, DHFR, DHPS, DIABLO, DIAPH1, DICER1, DKK1, DLC1, DPYD, DRG1, DSP, DTYMK, DUSP1, DUSP2, DUT, DYRK1B, E2F1, EDN1, EFNA1, EFNA3, EFNB1, EFNB2, EGFR, EGLN1, EGLN3, EGR1, EGR3, EI24, EIF2AK2, EIF4E, EIF4E2, ELAVL1, EMP1, ENG, ENO1, EP300, EPAS1, EPCAM, EPHA2, EPHB2, EPHB4, EPHB6, EPM2A, ERBB2, ERBB3, ERCC1, ERCC2, EREG, ESPL1, ESR1, ETV4, F3, FABP4, FAP, FAS, FASLG, FASN, FBXO5, FBXW7, FDXR, FES, FGF18, FGF2, FGFR1, FGFR2, FHIT, FLT1, FLT4, FOS, FOXO3, FPGS, FST, FURIN, FUS, FUT1, FUT3, FUT6, FXYD5, FYN, FZD1, FZD2, FZD6, GADD45A, GADD45B, GADD45G, GAGE4, GBP1, GBP2, GCLC, GCLM, GCNT1, GDF15, GIT1, GJA1, GJB2, GPATCH3, GPX1, GPX2, GRB10, GRB14, GRB2, GRB7, GRIK1, GRP, GRPR, GSK3B, GSTA3, GSTM1, GSTM3, GSTP1, GSTT1, H2AZ1, HBEGF, HDAC1, HDAC2, HDGF, HES6, HGF, HIF1A, HK1, HLA-DPB1, HLA-DRA, HLA-DRB1, HLA-G, HLTF, HMGB1, HNF1A, HNRNPAB, HNRNPD, HOXA1, HOXA5, HOXB13, HOXB7, HPN, HRAS, HSBP1, HSD17B1, HSD17B2, HSP90AA1, HSPA1A, HSPA1B, HSPA4, HSPA4L, HSPA5, HSPA8, HSPB1, HSPE1, HSPG2, ICAM1, ICAM2, ID1, ID2, ID3, ID4, IFIT1, IGF1, IGF1R, IGF2, IGF2BP1, IGF2BP2, IGFBP2, IGFBP3, IGFBP5, IGFBP6, IGFBP7, IHH, IL10, IL1B, IL6, IL6ST, ING2, ING5, INHA, INHBA, INHBB, IPO7, IRS1, ISG15, ITGA3, ITGA4, ITGA5, ITGA6, ITGA7, ITGAV, ITGB1, ITGB2, ITGB3, ITGB4, ITGB5, JUN, JUP, KAT2B, KCNH2, KCNK4, KDR, KIF22, KIF2C, KIFC1, KIT, KITLG, KLF5, KLF6, KLK10, KLK6, KLRK1, KRAS, KRT19, KRT8, LAMA3, LAMB3, LAMC2, LAT, LCN2, LDLRAP1, LEF1, LGALS3, LGMN, LILRB1, LILRB3, LMNB1, LOX, LOXL2, LRP5, LRP6, LY6D, MAD1L1, MAD2L1, MAP2, MAP2K1, MAP3K1, MAPK1, MAPK14, MAPK3, MAX, MCM2, MCM3, MCM6, MDK, MDM2, MET, MGAT5, MGMT, MGST1, MKI67, MLH1, MLX, MMP1, MMP11, MMP12, MMP2, MMP7, MMP9, MRPL40, MSH2, MSH3, MSH6, MT-CO3, MT3, MTA1, MTMR11, MUC1, MUC2, MUC5B, MUTYH, MVP, MX1, MXD1, MXD4, MYB, MYBL2, MYC, MYH11, MYLK, NAT2, NAV2, NCAM1, NDC80, NDE1, NDRG1, NDUFS3, NEDD8, NEK2, NF2, NFKB1, NISCH, NKD1, NMB, NMBR, NME1, NOS3, NOTCH1, NOTCH2, NPM1, NPRL2, NR4A1, NRG1, NRP1, NRP2, NTN1, NUDT6, NUFIP1, ODC1, ORC1, OSM, OSMR, PADI4, PAK1, PARP1, PCNA, PDGFA, PDGFB, PDGFC, PDGFD, PDGFRA, PDGFRB, PDRG1, PECAM1, PFN1, PFN2, PGK1, PGR, PIK3C2A, PIK3C2B, PIK3CA, PIM1, PIN1, PKD1, PKM, PLA2G2A, PLAU, PLAUR, PLK1, PLK3, PLOD2, PMEPA1, PMS1, PMS2, PPARG, PPID, PPM1D, PRDM2, PRDX2, PRDX3, PRDX4, PRDX6, PRKCA, PRKCB, PRKCD, PTCH1, PTEN, PTGER3, PTGS2, PTH1R, PTHLH, PTK2, PTK2B, PTK6, PTP4A3, PTPA, PTPN1, PTPN21, PTPRF, PTPRJ, PTPRO, PTTG1, RAB32, RAB6C, RAC1, RAD51C, RAD54L, RAF1, RALBP1, RANBP2, RANBP9, RAP1GDS1, RARA, RARB, RASSF1, RBM5, RBP1, RBX1, RCC1, REG4, RELA, RHOB, RHOC, RHOF, RLF, RNF11, ROCK1, ROCK2, RPLP0, RPS13, RRM1, RRM2, RRM2B, RTN4, RUNX1, RXRA, S100A1, S100A2, S100A4, S100A8, S100A9, S100P, SAT1, SCUBE2, SDC1, SEMA3B, SEMA3F, SEMA4B, SERPINB5, SERPINE1, SFRP1, SFRP2, SFRP4, SGCB, SHC1, SHH, SI, SIAH1, SIM2, SIN3A, SIRT1, SKP1, SKP2, SLC19A1, SLC25A3, SLC29A1, SLC2A1, SLC31A1, SLC5A8, SLC7A5, SLPI, SMAD2, SMAD4, SMAD7, SNAI1, SNAI2, SNRPF, SOD1, SOD2, SOS1, SOX17, SPARC, SPINT2, SPP1, SPRY1, SPRY2, SRC, ST14, ST3GAL1, ST6GALNAC2, STAT1, STAT3, STAT5A, STAT5B, STC1, STK11, STMN1, STS, SUMO1, TAGLN, TBP, TCF7, TCF7L1, TCF7L2, TCIM, TEK, TERT, TFF1, TFF3, TGFA, TGFB2, TGFB3, TGFBI, TGFBR1, TGFBR2, THBS1, THY1, TIMP1, TIMP2, TIMP3, TJP1, TK1, TLN1, TMSB10, TMSB4X, TNC, TNF, TNFRSF10A, TNFRSF10B, TNFRSF4, TNFRSF6B, TNFSF10, TNFSF4, TOP2A, TOP2B, TP53, TP53BP1, TP53BP2, TP53I3, TPX2, TRIM25, TST, TUBA4A, TUBB2A, TUFM, TULP3, TYMS, UBB, UBC, UBE2C, UBE2M, UCP2, UGT1A1, UMPS, UNC5A, UNC5B, UNC5C, UPP1, VCAM1, VCL, VCP, VDAC1, VDAC2, VDR, VEGFA, VEGFB, VEGFC, VEGFD, VIM, WIF1, WNT2, WNT3A, WNT5A, WNT5B, WSB2, WWOX, XPA, XPC, XRCC1, YBX1, YWHAH, ZBTB7A, ZG16
